Paper: PMC3527276
Gene lists read by software from the paper's tables and supplementary files (Rummagene). Names were converted to human gene symbols, whatever the organism studied; row order is not kept.

Column: pgen.1003151.s017.doc-0-Gene_symbol
Caption: Statistical analysis of the four shRNA populations identified shRNAs targeting 103 genes (**Table S1**)  List of 103 genes identified in the genome-wide RNAi screen for genes preferentially required for proliferation of p53− human cancer cell lines.(DOC)  Click here for additional data file
Genes (100): TTC28, PLAC8, USH2A, RETNLB, IMP3, HAUS4, TOP2A, RBBP5, ZNF763, DPP6, PTTG1IP, LGI4, ARMCX5, GPSM3, AAGAB, TBC1D24, FHIT, INSIG1, POLD3, MYOT, RNASE4, PDIA5, USP1, TOM1L1, MYBPC1, HINT3, MORN2, CPA5, PKIA, JMJD8, LAP3, UBQLN2, EPG5, STAM2, STXBP4, ZNF619, CENPA, SAMD7, STT3B, SLC7A2, IL1A, GABRG3, EGFR, SPRING1, THAP1, ZNF300, TMEM200A, PTX3, RPUSD4, SNX12, MFSD12, RMDN1, GK2, KLHL40, SEC63, LAPTM5, DKK2, MCM8, HYAL4, DOT1L, ETV1, CYP20A1, STX2, ATR, HAUS1, SBF2, UMPS, DCLRE1C, HOXA9, ELL3, KLRF1, IRX1, GRIN2B, POLR1D, SACS, ADAM28, ACVR1C, MED8, EXOSC4, ARL3, NT5C3A, PHYH, PPP1R13B, NEUROG2, DDX50, SLAMF1, RECQL5, DZIP1, ARPP21, MED22, NELFCD, GFPT2, PRPF6, PSD3, SPESP1, MIA2, SUPT3H, PURG, PACRG, CXCL8
